Paper: PMC11463056
Source: Rummagene, which extracts columns of genes from supplementary tables. Genes are given as human symbols even where the study used another organism, and not in the table's order.

Column: 12920_2024_2006_MOESM4_ESM.docx-0-Source_Gene
Genes (224): SLC16A7, ZC3HAV1, SUB1, IFIT1B, EMC9, GBP5, IFI27L2, TARS3, ACRBP, BLVRB, ATP1B3, FTH1, TFIP11, GNLY, RNF130, TNS1, TMCC1, PDZK1IP1, PRXL2C, SEPTIN9, PRPF31, DPM2, PIP4K2A, UBB, GGTLC2, GUK1, HLA-C, REXO4, SNRPN, KIAA1586, RASA4, ATP5MG, PRDX2, CTDNEP1, RABL6, AHSP, SKP1, RPL11, AKTIP, C19orf38, SURF1, PALLD, GYPC, TRAPPC5, CHLSN, SEC23A, ZNF587, HNRNPUL1, LYL1, ZNF606, RGS10, COX5A, ADIPOR1, TESC, BARD1, RPLP2, CTBS, STAT6, ATG16L2, LAMTOR5, PGLS, PHKB, CSF1R, RAB27B, IGLL5, SRRM1, LRRFIP1, TUBA1C, TBXAS1, ADGRE1, UBE2D1, FCMR, SP3, CYSLTR1, NDUFB2, STMN3, ELOB, ITM2B, KRR1, ANP32E, YY1AP1, ISL2, CAMP, RAB4A, LAMTOR2, PSME1, DPM1, HBD, IGBP1, MKNK1, MAP3K5, SERF2, CNTNAP2, OST4, RNH1, AATF, PMPCB, RPS12, EIF1, SYNGR2, ZEB1, CCL4, FYB1, KLRF1, UBE2E1, ST3GAL1, ARGLU1, PSMA4, TPT1, SLC3A2, PREX1, CD55, HBA1, NDUFS7, FIS1, TNS3, NFIX, NRGN, RAB11A, RBM4B, PCNP, PRMT2, DNAJC25-GNG10, RPL28, E2F2, FOLR3, GTF3A, PSMD4, RAB18, OAS1, MIMS2, ZNF708, GPX1, MS4A1, MYL12A, MRPL23, FLII, RSRP1, NMD3, GNGT2, CST3, UBXN6, GABARAPL2, MYO19, SELENOK, BRD2, COX6B1, PA2G4, MAP3K7CL, MED25, HSPA1A, KRT10, ADPGK, RAB2A, PPIL2, SELENBP1, NUDT1, MYL12B, SRP14, CD163, ANXA11, LTB, SECISBP2, RPS2, XBP1, CCZ1B, CTDSP2, ATP5MF, ALAS2, UBA52, DGAT2, LILRB3, B2M, YBX1, LCK, OGA, ARHGAP17, RCOR3, HBA2, ANXA3, ATP5F1E, SHARPIN, TMX2, RSL24D1, NCOA6, RUFY1, ANKRD49, DHX32, EPB41L2, IL32, TAF11, NDUFV2, TNIP1, SELPLG, ITGB2, C9orf40, UBA1, MTFR1, RNF6, IST1, LOC128706666, TUBB2A, HBB, LGALS1, NCR3, CMC4, DMTN, ATP5F1D, PRSS33, ZNF33A, IFI16, MPP1, TRAF3IP3, RPS11, GZMH, FKBP8, EOMES, MCL1, RASGRP2, FADD, PRP4K, TAP1, RALY, BCL6

Column: 12920_2024_2006_MOESM4_ESM.docx-0-Gene_symbol
Genes (228): IFI16, PSMA4, RASGRP2, CHLSN, OAS1, ITGB2, ST3GAL1, AATF, ANP32E, DPM1, UBE2E1, MAP3K5, ADGRE1, ELOB, SEPTIN9, ANXA3, NMD3, RBM4B, TFIP11, IFI27L2, RSL24D1, LAMTOR5, ZC3HAV1, RSRP1, NUDT1, YBX1, RPS2, MYO19, PGLS, STAT6, GTF3A, TMCC1, BLVRB, HBD, IST1, DMTN, ARHGAP17, MCL1, EMC9, MKNK1, UBXN6, TARS3, GUK1, RAB27B, TPT1, ATP5MF, TESC, MED25, UBB, SUB1, TNS3, RPS11, FADD, SHARPIN, NCR3, CD55, UBE2D1, TAF11, SLC16A7, BRD2, RNF6, GNGT2, MYL12A, FOLR3, SYNGR2, TRAPPC5, MT-ND3, CCL4, TUBA1C, MT-ND6, KRR1, CSF1R, GBP5, LCK, RGS10, RUFY1, NFIX, PMPCB, MYL12B, B2M, CYSLTR1, ADIPOR1, UBA1, HSPA1A, TMX2, PREX1, PRSS33, ARGLU1, RCOR3, FYB1, TNS1, HLA-C, LILRB3, IGLL5, PRXL2C, HBB, RPL11, TNIP1, STMN3, MIMS2, IGBP1, ATP5MG, DGAT2, CTBS, C9orf40, TBXAS1, AHSP, ACRBP, RPL28, RAB11A, DHX32, SLC3A2, KRT10, HNRNPUL1, IFIT1B, ZNF587, FCMR, HOMEZ, LTB, IL32, PPIL2, ZNF33A, ATG16L2, REXO4, ATP5F1E, LGALS1, ISL2, SOD2, EOMES, NDUFB2, RNH1, HBA1, MRPL23, PALLD, PSMD4, XBP1, RPS12, SP3, EPB41L2, PCNP, COX5A, RAB4A, ZNF708, MS4A1, ITM2B, E2F2, CNTNAP2, MAP3K7CL, TUBB2A, NDUFS7, PRP4K, CST3, GPX1, PHKB, FLII, PRMT2, CTDNEP1, SRRM1, NDUFV2, EIF1, MPP1, RNF130, MT-CYB, RAB2A, ZNF606, ANKRD49, CD163, SECISBP2, MTFR1, SERF2, SNRPN, GGTLC2, SRP14, RPLP2, ALAS2, RABL6, LYL1, SURF1, OST4, GABARAPL2, BARD1, TAP1, SELENBP1, KIAA1586, YY1AP1, BCL6, SELPLG, AKTIP, FIS1, OGA, LAMTOR2, HBA2, CCZ1B, RAB18, PA2G4, GNLY, COX6B1, FTH1, RASA4, DPM2, PSME1, PRDX2, NCOA6, ADPGK, CTDSP2, SEC23A, SKP1, PDZK1IP1, GZMH, SELENOK, ATP1B3, ATP5F1D, ANXA11, PRPF31, CMC4, GYPC, ZEB1, KLRF1, C19orf38, DNAJC25-GNG10, RALY, CAMP, UBA52, TRAF3IP3, NRGN, LRRFIP1, FKBP8, PIP4K2A

Column: 12920_2024_2006_MOESM5_ESM.docx-0-ID; 12920_2024_2006_MOESM5_ESM.docx-0-Symbol
Genes (46): PCNP, IGF2BP2, CRYBG3, TNS1, PHKA2, REV3L, SLC25A40, PKD1, RNASET2, INPP5A, CD4, STRADB, NFIX, CYBA, SMIM24, MTFR1, TP53BP1, VIM, SMOX, OPN3, MEF2A, UBE2D1, RB1CC1, PPP1R15A, PTGS2, FAM120A, IGBP1, BLVRB, E2F2, BCAT1, MYLK, SLC4A1, YBX1, SPEN, EPB41L2, FECH, REX1BD, ATP1B3, SNAPC1, SLC38A5, RFX2, DHX32, METTL22, FRY, YBX3, CBFB

Column: 12920_2024_2006_MOESM5_ESM.docx-1-ENSG00000099624
Genes (47): DGKH, GSR, GOLT1B, PPP1R37, H2AZ2, BNIP3L, ACRBP, PPP2R5D, ALDH2, PLEK2, MMD, PLD3, BMF, RIOK3, AK1, CERK, ZC3H7B, SLC12A7, SELENOK, CST3, CHRNE, RNF24, HIRA, MARCHF2, NUDT1, TENT5A, SEC23A, LGALS2, FOLR3, MAN2B1, TSC22D1, TSNAX, FNBP4, NOMO1, ELOB, LYL1, PRSS33, ALMS1, HPS5, CTSG, BCL6, TBP, BPI, PMPCB, EMC9, SNX16, PPP2CA

Column: 12920_2024_2006_MOESM5_ESM.docx-1-ATP5F1D
Genes (46): SLC12A7, HPS5, TSNAX, LGALS2, BNIP3L, PRSS33, ELOB, CERK, PPP2CA, ACRBP, PPP1R37, PLEK2, DGKH, BCL6, SELENOK, MAN2B1, RNF24, BMF, CST3, NOMO1, ZC3H7B, PPP2R5D, SEC23A, BPI, FNBP4, ALDH2, MMD, SNX16, PLD3, EMC9, ALMS1, PMPCB, HIRA, TSC22D1, NUDT1, FOLR3, AK1, TBP, GSR, LYL1, CHRNE, CTSG, RIOK3, H2AZ2, TENT5A, GOLT1B

Column: 12920_2024_2006_MOESM5_ESM.docx-2-ENSG00000117151; 12920_2024_2006_MOESM5_ESM.docx-2-CTBS
Genes (47): MPP1, HERC6, PALLD, SELENOI, GMPR, RCOR3, KLRD1, CA1, BARD1, SMPD2, EMC3, RSAD2, CD160, RSL24D1, MIMS2, KRABD3, THAP12, TUBB2A, SLC35E1, SLC16A7, GNS, DKC1, CALHM2, NARS1, C9orf40, HBZ, RALY, RNF11, RNF6, PYROXD1, METTL8, AFDN, IFI6, TNS3, ISCA1, RCN2, TNFAIP6, DPM2, NCOA5, ADGRE2, BBOF1, BLZF1, RRAS2, SETDB2, MAD2L1BP, NOTCH2, SRD5A3

Column: 12920_2024_2006_MOESM5_ESM.docx-3-ENSG00000138660; 12920_2024_2006_MOESM5_ESM.docx-3-AP1AR
Genes (47): ANP32E, TMEM45B, MIER3, PTPRO, OBSCN, SLC47A1, ARHGAP26, ARHGEF19, SCAF4, CAMK2D, ABHD10, POLR2K, ALAS2, CHST7, ADM, TMEM267, GALM, RPS2, ADPRH, RASSF3, SAMD8, KLRF1, MAP3K7CL, CDYL, SERF2, RWDD2B, DMTN, XCL2, MPP7, ELMO1, TBCEL, CCNG2, MS4A1, MTMR6, NEK7, PRXL2C, ISL2, ZEB1, NCF1, SELENBP1, PAXBP1, IQGAP2, JTB, PTMS, PDE3B, KCTD15, GBGT1

Column: 12920_2024_2006_MOESM5_ESM.docx-4-ENSG00000160255
Genes (47): UBB, ANKRD49, RFC4, KLK1, OTUD4, OTUD1, TSEN34, CAMP, AKTIP, CXCL5, ARIH1, ERAP1, PRDX2, CLIC3, PDIA3, KIAA1586, CXCL8, HDHD2, CXCR1, DPCD, MARCHF8, EPB42, PPBP, PLD4, HAAO, ALPL, TAL1, CYB5D2, GNGT2, FAAH2, U2AF1L4, ZDHHC19, EOMES, GFI1, PDZK1IP1, AHSP, UBXN6, RNF139, TAP1, MIOS, TSPAN5, PCBP1, SGPL1, RASA4B, UQCRFS1, NMD3, NLRP3

Column: 12920_2024_2006_MOESM5_ESM.docx-4-ITGB2
Genes (46): TSEN34, PCBP1, ARIH1, PRDX2, UQCRFS1, UBXN6, U2AF1L4, CYB5D2, TAP1, PDIA3, EOMES, PDZK1IP1, DPCD, UBB, SGPL1, RFC4, HDHD2, CXCR1, PLD4, CLIC3, NMD3, CAMP, OTUD1, EPB42, TSPAN5, NLRP3, PPBP, AHSP, ERAP1, AKTIP, HAAO, GNGT2, KIAA1586, ALPL, ANKRD49, OTUD4, CXCL8, FAAH2, MIOS, GFI1, RNF139, RASA4B, TAL1, ZDHHC19, KLK1, CXCL5

Column: 12920_2024_2006_MOESM5_ESM.docx-5-ENSG00000170906; 12920_2024_2006_MOESM5_ESM.docx-5-NDUFA3
Genes (47): CYSLTR1, PIK3R4, NOC4L, ADGRE1, MRPL41, MYBL1, BAIAP2, AP1S2, ZNF708, SETD2, CNTNAP2, PLEKHF2, EIF1AX, RGPD1, CLN8, FRMD3, NF2, BACE1, CD163, CTDNEP1, TRAPPC2, ZBTB6, TYMS, SPHK1, HBA2, PEAK1, MOSMO, RTKN2, RNF135, KRT10, CALR, COX5A, MXRA7, ARL4D, TARS3, CD55, ZNF449, WDR45, NAT1, ZNF197, C3orf38, ARHGEF12, BPGM, ZNF546, RBM4B, ZNF529, UBE2E2

Column: 12920_2024_2006_MOESM5_ESM.docx-6-ENSG00000197045
Genes (37): STMN3, MRPL42, HBA1, ACKR1, STMP1, HLA-C, HMBS, HBD, FIGNL2, DCAF12, PRAF2, TXNDC5, DEFA3, MYL4, IFIT1B, OST4, KIAA0753, HBB, MICA, GSTM2, CD24, MRPL23, HBG1, FPGT, NOTCH2NLA, CTNND1, RCSD1, KRABD5, RPL17-C18orf32, SH3BGRL2, NCOA6, NCBP2AS2, PAGE2B, S100A6, DNAJC25-GNG10, GYPB, UBA52

Column: 12920_2024_2006_MOESM5_ESM.docx-6-GMFB
Genes (40): HBG1, GYPB, CTNND1, KRABD5, MT-CO3, MRPL23, MT-ND1, UBA52, NOTCH2NLA, HBB, MRPL42, DEFA3, RCSD1, ACKR1, OST4, MICA, NCBP2AS2, TXNDC5, HBD, SH3BGRL2, MYL4, HBA1, CD24, KIAA0753, DCAF12, GSTM2, FPGT, HLA-C, MT-ATP6, STMP1, NCOA6, PAGE2B, S100A6, MT-ND6, IFIT1B, HMBS, PRAF2, FIGNL2, MT-ND3, STMN3
